Paper: PMC4537002
Gene lists read by software from the paper's tables and supplementary files (Rummagene). Names were converted to human gene symbols, whatever the organism studied; row order is not kept.

Column: oncotarget-06-13105-s003.xls-TopTable_Limma_CellLines_AS_7T-Unnamed_1
Caption: 395 genes upregulated in T-ALL cell lines (adjusted p-value < 0.05, FC > 1.5; **Supplementary Table 2**)
Genes (402): EEF1E1, SLC39A14, SYF2, ERVFRD-1, VEGFA, HSD17B11, APOLD1, PLA2G6, SYCE2, RAB37, SQLE, CALCOCO1, UBE2H, SYNE1, WDR77, MR1, PPP1R15A, HS1BP3, NBPF10, UTP18, MRPS23, EVI2B, H2AC6, WIPI2, ATP6V1G2, PCMTD2, PNO1, EIF2S1, LYAR, MXD3, RRP12, CCDC86, IBA57, TRMT6, KANSL3, CBX7, IKBKB, STAT2, ARMC7, XBP1, ZC3H7A, GTPBP4, CLK1, HSPH1, TFE3, RBM43, EVI2A, IL15, BBC3, ZNF688, HSD17B14, WHR1, HLA-E, BCCIP, NDRG1, ATP8B3, SARNP, AIMP2, TIMM8A, TEX19, HSP90B1, ADM, VILL, LOC728392, CCNG2, CTDSP2, WDR43, PPARGC1B, RAD9A, YIPF3, ELOVL5, IGBP1, RGS5, ING4, BTN3A2, H3C10, UPF3B, TRIOBP, YPEL4, SPPL2B, SELL, EIF3F, WDR45, STAU2, UCK1, ATM, CREB3L4, EEPD1, RAB40B, CTNS, SEH1L, LTB, PBXIP1, TXK, BMF, ENKD1, DPH3, METTL1, CENPU, MCOLN1, TSLIG3A, OSER1, NUFIP1, CREBRF, UTP15, KRABD4, DHCR7, PIK3CD, DEPTOR, SPSB3, GIMAP1, NDE1, YPEL5, EZH1, NUP43, RASSF1, ATAD3A, NSD2, FAM13B, CLEC2D, ABCE1, SUN2, ARRDC2, ABTB1, TRAPPC2L, GPA33, FBXL20, UNKL, TMEM68, ABCD4, YPEL2, INPP5K, SUMF1, MARS2, YPEL1, SMG9, TPM2, PSPC1, FAM24B, MYBBP1A, NAGPA, SAT2, RPS15A, ZFAND2A, MTA3, CCNDBP1, PCBD2, TOMM5, BTN3A1, TIPE1, AKR1C3, LRRC37B, ZNF862, SLC25A32, PIM2, MAK16, BIRC5, TRANK1, TMEM18, GPATCH4, FRAT1, NDUFAF4, PACRGL, COQ8A, BRD8, FKBP4, SCD, LRP10, PLCD1, TESK2, PRUNE2, HMGCS1, DPY19L4, BRWD1, APH1B, CILK1, PRMT2, PPP1R1C, TMEM44, C2orf68, PSMG4, SLC14A1, PIM1, HNRNPD, MRPS12, PRDX4, CEP72, N4BP2L2, VPS11, BHLHE40, NAA15, DYRK1B, NUCB2, TIGAR, BUD23, ZBED11, ARHGEF39, TUBGCP3, C1RL, MFSD11, ERMAP, UCP2, KLHL24, UNC5CL, SLC44A2, CNPY2, FCGBP, RBIS, ALDH6A1, SMOX, HSPD1, PTPRC, GLMP, MTHFD1L, RPL28, ZNF521, DNAJB11, JMJD6, SCGB1D1, DNTT, PTGR3, MICA, METTL6, OTUD1, BORCS7, IRS2, CHORDC1, HBP1, MARCHF8, ANXA2R, MRPL1, RGS1, CTU2, ZXDC, MSMO1, NDUFAF8, CHCHD10, ACACA, LYRM9, GPR108, NIPAL3, P3H4, ABAT, DPH6, BBS1, SRPRB, CHKB, PABIR3, BBIP1, FASN, CCDC28A, RSAD2, ALG9, TTC7A, N4BP2L1, ATG2A, SRFBP1, CLK4, RPL31, PPRC1, PTRH2, TMEM71, RBM39, SCFD2, TRAPPC2, TMX4, IDI1, FZR1, CHAC1, TSHR, HK2, CFLAR, UNC119B, TMPO, PPM1B, UCHL5, CARHSP1, UQCC5, CCDC25, RRS1, CTPS1, RRP9, HSPA4, MRPL36, KIZ, AGO4, MRTO4, PCOLCE, NEURL2, TESPA1, RPP40, PNRC1, GRPEL1, LETMD1, DDB2, ZNF346, SRSF1, KCTD1, POLR1G, MARF1, HSPA5, CCNB1IP1, SMIM14, HOMER2, PLD6, RBM12, RPF2, YRDC, CEP68, ATAD3B, TAF8, TUBG2, STIP1, CIRBP, PAK1IP1, COX19, EFHC1, KLF2, ZNF473, ZNF763, NOP16, RIOX2, IRF9, ZBTB20, BTG2, IRF7, HECA, EIF2B3, AEN, MRPL4, DDX21, POLR3G, PDCD2L, RAG1, MIX23, FBXO32, PSEN1, GIMAP6, ERVH48-1, ABCF2, KCNA3, DHCR24, PAQR8, CENPF, SMARCE1, DRC8, PUS7, TCAIM, H1-2, EDEM2, ANKRD11, SFPQ, PUM3, RRP36, CHEK1, CNOT9, LTV1, CHKA, PDSS1, TRIM73, FBXO4, EMG1, RRP15, BBS4, ATOSA, MANF, AP1S2, TPP1, URB2, NATD1, EBNA1BP2, PTBP2, SH2D3C, HNRNPA1, FCMR, XPO5, MYO7B, CDKL3, NBR1, BYSL, RHEBL1, HNRNPDL, IFIT2, UQCRB, UBE2D4, L3MBTL2, VAMP4, RWDD2B, DCLRE1C, PSME3, PNPT1, CHAC2, HDAC5, INAFM1, IDH3A, IP6K2, SDF2L1, ETF1, UBALD2, ZNF207, SRM, SPMIP4
